Source: Rummagene, which extracts columns of genes from supplementary tables. Genes are given as human symbols even where the study used another organism, and not in the table's order.

Genes (8): ACTB BAX BCL2 BIRC5 CASP3 CASP8 CASP9 DIABLO
Column: FSN3-13-e70802.nxml-TABLE_1-Genes

Paper: PMC12368280
